Paper: PMC1779497
Source: Rummagene, which extracts columns of genes from supplementary tables. Genes are given as human symbols even where the study used another organism, and not in the table's order.

Column: bcr1604-S6.xls-Sheet1-HUGO_Name
Caption: Additional file 6An Excel file containing a table showing the semi-quantitative RT-PCR of transcripts belonging to the three groups (MPSS-only, MPSS-array confirmed and Array-only). Transcripts with their respective annotation, RT-PCR primer sequence and level of expression detected by RT-PCR are shown  Click here for file
Genes (149): PTPRC COL12A1 ALDH3A2 GJB3 S100A8 SPP1 SPRY1 CLSTN1 ZNF48 ETS2 ZNF331 NR4A1 BCL2A1 BGN COL11A1 IL6 GRHL1 NLK LIMK2 CSF3 CCNA1 SCLY DRG1 SFRP4 COL1A2 SPRR1B CASP9 BMPR2 TBX3 CA12 GABRP PLPP3 COL1A1 MICAL3 PAPSS2 AEBP1 TREX1 CCL20 CLEC2B DCN ETFA S100A7 H1-0 OAS2 NCOA7 SCEL SCUBE2 SOCS3 PIP ABCA8 PIK3CA CFP ASPN KANK1 BORCS5 NSD3 MRPS30 VPS11 TCF4 IL18 CLDN8 RAB31 SELE IDNK PRDM1 STS ZNF85 FBN1 ITGB2 SLC35F3 BMP2 FRZB TEAD4 CXCL14 KLK7 PCDH1 SFRP2 TWIST1 POSTN CDA TFIP11 MMP1 BMP1 BMP7 CXCL12 COL6A3 SRD5A1 SQLE RGS1 KLK5 COL3A1 C1S FTMT SMARCA5 NPEPPS RGS5 SNAI1 FAM107B DNAJC1 CYB5A APOD CYP1A1 WNT5B DNAJA4 SCGB2A2 LIF PPBP CEP70 NR4A2 IGF1 TFDP1 CRISP3 BST2 RBM39 RUNX2 INHBA LRCH3 KLK8 COL10A1 ALPL EGR1 ANKRD37 UCHL3 ADAMTS9 PRELP IGFBP4 STX16 ANKH DCBLD2 CCL18 PTGIS CDC42SE2 CALCA HSPA12A SKIL GEM SPARC HMOX1 CXCL8 LUM KLF2 SCGB2A1 TTC14 MSX1 PALM2AKAP2 BMP6 ADAMTS4 TNFAIP3 TRIB1

Column: bcr1604-S9.xls-luminal-Unnamed_1
Caption: Additional file 9An Excel file containing a table showing the differential normal epithelial transcriptome. Luminal and myoepithelial transcriptomes based on multiple microarray analyses HTR cluster, microarray feature, fold change and P value are listed for each gene  Click here for file
Genes (661): TMC4 SCD5 RTCA PIGS PDE8A NR3C2 NPAS2 ARK2N APBB2 ATP5PO HES2 KDELR3 CDH1 FNDC3A BZW1 FCGRT TNC INSIG2 CLDN4 LY6D VIT HS3ST1 NCKIPSD RIN3 NTN4 RHOC PLOD2 SLC12A7 SLCO2A1 ELF3 HIGD1A SHC3 TSPAN14 SOX11 PGRMC2 RAB8B DSG2 YPEL5 AUH WNT5A CLIC3 NOL4L TP53INP2 FOXA1 REEP6 WDR1 CGN MYB PAWR ATP11B GADD45B ATP9A PLEKHA6 CFDP1 SYTL4 PIK3CB ZBTB38 CTSS DYNLL1 IFIT3 TAF10 MATN2 HPCAL1 EZR TTC39A RRAD SYNPO PSEN1 RAB2A SLC2A10 BNIP3 ZNF277 SGPL1 LNPK SMARCA4 PLLP PCDH8 ZBTB47 TMEFF1 MUC1 NDUFB4 CDC42EP3 COX5B SLC31A2 FOSL2 PPP2R3C GABBR1 THEMIS2 CHD9 FZD5 GLRX TPM1 FARP1 BID ALOX5AP TMEM258 ARL6IP5 PYGL SH2D4A GPRC5A ZNF404 DLG1 SCRN1 CEACAM1 EPHB2 MARCKSL1 SCARB2 DDHD2 PLAAT3 PIGP TRIM36 EPB41L5 PEA15 ZNF84 ITGB8 GNAQ TGFA EPS8L2 KLK5 PLCB4 TLE1 ADAM28 AHNAK2 CORO2A LYPLA1 CMTM3 HIPK1 CXCL16 ANXA4 UBQLN2 MYEF2 AQP9 MCF2L PADI2 STAU2 EVA1C LDOC1 KRT7 GALNT1 BBLN USP30 GLIPR2 ZNF552 DOP1B TP53I3 PKP2 OTUB2 LAPTM4A EPHA2 STEAP4 ABI2 EGLN3 VEGFA CSF2RA PHYH PPIL4 KLK6 MELTF TTPAL AMY2B CCN1 SAMD9L BEND7 EPSTI1 HSF2BP PDGFB GAPDH FBXO36 ITGAV FBXO3 RAB3IP TMOD3 PGAM2 AKAP12 IL32 SLC9A7 LXN HNF4G MYH14 INPP4B DUSP4 PDCD6IP MYO1E PLEKHG1 PPL KRT23 TRAPPC10 RORA STAMBP SMYD2 MBOAT2 ASAP2 SEC23A FRK PAFAH1B1 PROM2 TRIO STAM2 RASAL1 GPSM3 CAV2 RIT1 STS ZC3HAV1 FSTL3 CYP24A1 TFCP2L1 MGST3 GADD45A USP18 ANAPC16 HIBADH TNIP1 TTC7A TNFRSF21 ZNF117 TPM4 NR2F2 NPEPPS TAGAP ALOX5 SEMA3B VKORC1L1 VCAN MMD PPP4R2 SAP18 REEP3 DSTN TRAM1L1 HSPB8 SRI PROSER2 LCN2 PLEKHF2 FUCA1 TNFAIP8 GCNT3 CUEDC1 RAP1GAP2 GNA12 RHOF ANKRD13A PLPP2 KRTCAP3 CST6 RSAD2 NRAS COL5A1 STK3 OSBPL3 PAM PCDHB2 SMAD2 AP1M2 RPL17 PMEPA1 FOLR1 HHAT PRSS27 DHRS7 DNAJA3 RAP1A RSU1 MYPN DAPP1 ADA TGFB2 SERTAD4 PXDC1 RCAN3 PTK6 CACNG4 KLHL7 WSB2 PTPRB DRC9 PDCL SCLY ADAMTS9 TTC9 MRAS KMO DPP8 AGAP1 DDX5 PTGER2 SLC66A3 RBMS2 UQCRB TC2N SMS CGNL1 VGLL1 ISG20 DAAM1 BEAN1 METRNL FERMT1 EPB41L3 NT5E KLK7 PTPN3 USP53 TNFAIP3 RBPMS DYNC1I2 SCARF2 SYT17 PAIP1 B4GALT5 CLMN HDAC9 TUSC3 KIF3C EIF6 BCAR1 GSPT1 ABTB3 CLIC5 TPM3 SRP14 NDRG3 CDA ADA2 FN1 GSTT1 MYD88 ZFYVE21 RAB10 CTSH TSPAN13 DEFB1 ABLIM3 UBE2N NFKBIA F11R RREB1 SLC25A4 CCN5 MAP4K4 PHKB SLC22A3 PTGES ANXA11 ADAM9 INSL4 RFK IL6 HEBP2 MAP1B GMPR2 NFE2L3 RAB27B DCK POLR2B MAPK1IP1L OFD1 PPP2R2C CISH PPFIA1 VAPA RGS20 APLP2 SPOCK2 ATP1B1 CNN3 CYP4X1 CDKN1C GPR160 CD24 SLC22A5 RNF213 CALML5 XG TSPAN2 NHERF1 L1CAM RASSF2 AFDN ATP2A3 ST6GALNAC5 ANAPC10 CCL28 NEGR1 ZBED2 CDC50A ZNF577 WTAP UBE2H COL4A1 SLMAP EGLN1 CDC14B SPINK1 RARRES1 FLNB ACSL1 TMEM8B NFATC2 CYRIA SLC15A2 NFKBIE NECTIN2 NDUFA8 EZH2 PON2 SIRPA SNX24 IFI27 POLB RBP1 ELK3 H2BC21 NDUFA7 ANXA3 CFLAR TGFBI KIFBP PHF11 PRDM1 SHROOM3 IFIT1 RRAS ITGB5 DYNLT1 ERMP1 OCIAD2 BDNF RABL3 SYTL2 ITGB6 RRAGD ATF3 PITPNC1 IFI6 DBN1 STK39 CD86 IRF2BP2 UBE2J1 OASL RAB6B CXCL5 NAT1 LMBRD1 HSD11B2 ALDH1B1 EPS15 SLC27A2 PCBD1 NEK6 ERO1A PKIB ASAH1 TTC19 SCRN3 SNX2 FAP CDS1 FAM107B NF2 TAOK3 MLPH TMC5 RGS10 TNFAIP2 CMTM7 SLC52A3 IFIH1 FAIM NET1 COL4A2 PLPP4 TLR1 PRRG1 CREB1 PLAAT4 SEC62 NDST1 ELAVL2 SNX19 MDK TSPAN1 SPTLC2 ATP6V1D IRF1 FRMD6 NFYB CELF2 ARHGDIB SYNGR3 RANBP9 SUSD3 SAR1B CHST11 YPEL1 JPT1 PGAP6 KIF13B PGBD5 PDE9A PTK2 DCBLD2 ALDH1A3 KLF4 WNT5B WDR26 IFI44 ARFGEF3 ZPLD1 QPCT IFI44L ANOS1 BPGM CD59 ZNF185 PTPN12 CFL2 RRM2B TPGS2 TMEM181 MAL2 GPX3 CCNG2 TBC1D10A FABP7 RPS27L NMI DNAJC15 FAM3C LIMK1 ZNF91 MAP2K1 CLDN1 SDC4 CCL20 TUBA4A TNNC1 EGF CLIC4 ALDH3B1 COG2 TLE5 DNAJA1 SKIL KRTAP3-1 ARHGEF12 GYPA ACTR3 IRAK2 ENC1 TBL1XR1 KCNK15 SLC37A1 DDAH1 ISG15 LAMP2 DIP2C DACT1 RIPK2 PRSS8 STRA6 GIPC1 EPB41L4A CYRIB CDKN2B CCN2 GSN YWHAZ SHANK2 ADIRF MX1 COMMD10 RASA1 GJA5 PIM1 ASIC1 UBL3 MCFD2 WT1 COX6B2 SPRR3 BACE2 SNX8 INPP5B NMB THBS1 ERCC8 GNA13 ATP6V1G1 IGFBP7 FEZ2 CUX1 GAD1 SNAPC3 REEP1 ZMYND8 PAX5 EPB41L4B CD99 PRKAG2 RHOBTB3 GABARAPL1 OAS2 RC3H2 FSTL1 NDUFS4 CRIM1 NRP2 TLE2 SSPN CRYAB STX7 CYB5A POFUT4 CLTB MGLL IDS MGAT4A STAT1 ARIH1 ENPP4 PRSS23 RBP7 PLAUR SH3BGRL RAB11A TEAD1 SLC25A23 CTR9 OSR2 PABPC1 GBP3 PPP2R5C F3 CALD1 HADH MIPOL1 RHOQ SNX3 RNF150 TPD52 TOM1L2 SRGAP2 RASGRP1 RNF11 SUMO3 ZNF135 VPS26A SELENOW MYL9 FGD6 STARD13 PHKA1 TGFBR2 SPINT1 PPP1R36 CHKA EMP1 KLF6

Column: bcr1604-S9.xls-myoepithelial-Unnamed_1
Genes (700): CDO1 SPRR1A HNRNPM KLK13 VIM CHSY1 SULF1 SLC2A9 XPOT PLSCR4 SRPX CSRP2 PUM1 PPARA DSC3 RPL27A RERG PMVK KRTAP19-1 IL6R DLGAP5 RRM2 PLRG1 TNRC6C SQSTM1 MBTD1 ASXL2 MR1 PKD2 RNASE7 PARD6G MBTPS1 CDC42EP4 RIOK3 NOTCH1 CITED2 AGTRAP ZZZ3 OLFM4 TBX3 MGA ZBTB21 EPAS1 TCF7L2 KIF22 HERPUD1 MFN2 ISM1 THOC3 HSPA4L RASIP1 NDRG1 TNFAIP6 ADAMTS3 BCL11A CDHR1 RBL1 SYNM LPXN BICC1 MIS18A TGFB1 CEBPA COL6A3 ATG9A PSAT1 TEX10 CLCA2 NCOA2 GMNN CCN4 TAF4B PI3 CDC45 HSPBAP1 CCDC3 AURKA KRT10 IL13RA2 PLAC9 CPSF4 MCM6 DUSP7 SDC1 UNC5D IRX4 SLC39A6 NEK9 CROT CPT1A EBF1 DOCK4 MAP3K12 GPC1 GDAP1 ASPM COQ8A PTGS1 ATP8B2 ZNF395 DYNC2H1 SERPINB8 SLC35G2 SPARC NOM1 GJA1 CD109 CENPH CHN1 GDPD1 BARD1 POSTN KLF7 PHGDH ZCCHC24 SPRY2 ARHGEF4 NDUFC1 RUBCNL TEAD4 AKAP1 OSTM1 HNMT BUB1 ELP1 TACC3 PRKDC GBP6 VAV3 MMP1 DPYD SRSF1 LCP1 RIPK4 ABCG1 HELLS ZNF425 POLA1 EMP2 KRR1 BRCA1 RFC2 ATRN DNASE2 GPC6 UPF3B RASSF9 FABP5 SPARCL1 PTTG1 TBC1D2 ST7L TBC1D4 ITPKB SLC30A1 MRPS18B CCNB1 SLITRK6 JAG1 SERPINB13 S100A8 SVIL TOP3A DLK2 SLC27A3 TMPO MBD4 SHCBP1 TCF4 ACVR1 PREP STAT3 KIRREL1 PPP1R12A SPIRE1 FST CBR1 TMEM237 ZBTB43 COL12A1 EXT1 LMNA MT1G PPP1R12B COL15A1 KRIT1 LY6K NUSAP1 AKR1C2 CXCL14 PPP2R2B HMGCR NCOA7 SLC11A1 PYGB PC NR4A2 CDIP1 FABP4 FGFR2 AFG3L2 TRIP13 TRAM2 FLRT2 IRX2 CCNB2 PSMD5 RNH1 STIM2 CKAP2 PCK2 RBM19 SPOP HSPA9 MYLIP MSMO1 TRA2B MKKS SNX7 NAV1 SPOCK1 MAB21L1 ANXA5 STAG1 DNAL4 ARID5B KRTDAP TOP2A KLHL21 MTPAP KCTD1 ETV1 BCL2L10 LGALS7 LAMA1 DBR1 ASNS ANLN DEPDC1B BZW2 SGCE CMTM6 GYPC WDR37 RGMB RNF4 COL17A1 RRM1 SORBS1 LUM AJUBA HAUS2 WARS1 ALDH3A2 KIF2C ZNF281 FGF2 IFI16 CDC16 CCNF KLHL29 NRG1 DUT ZNF436 SAFB UNC5B TSC22D3 FBXO32 ELOVL4 AMMECR1 ZNF22 MAP3K5 SPON1 MCM3 BST2 MYH11 CEP55 NFIL3 BLCAP SCPEP1 DDHD1 FKBP10 FZD6 ABCC5 SERPINI1 OSER1 TIMP1 GGH COL1A2 CLEC2B H1-10 ILKAP AEBP1 AHI1 NAPB PCDH7 EIF3C MID1 COPZ2 PDCD4 PLEKHM2 MBNL2 GPNMB ADORA2B ZNF136 SPP1 PDE7A SLC16A1 MKX GNAL SNRNP48 NEFM DNAJC12 PPT1 NECTIN3 CNN1 ANGPT1 SLC7A11 R3HDM1 ATP1A1 RPS6KA5 MARK1 HMGCS1 AATF VPS13A ANTXR1 HAS3 MSRB3 TSHZ3 RAD51AP1 JAG2 COL1A1 IL1R1 PRKD1 NAP1L2 PIK3R1 DDIT3 TPX2 UBAP2L RCC1 KYNU KIF20A ITGA6 ORC6 PAPSS1 PARD3B SHC4 TENT4A SFMBT1 CA12 ACKR3 ODC1 LTF ANO1 CXCL1 DCN SLC36A4 DLL1 MMP3 RBBP4 DEGS1 KBTBD7 ADRB2 PPP4R3A PLPP3 RCBTB2 TLE4 RBBP8 ANKH U2AF1 TFRC SCARB1 HEY1 FGF11 SOX9 SOX12 WWOX GREM1 PMP22 MED18 TSPAN7 LHFPL6 BTBD3 CARS1 UBOX5 CENPM FOXP1 BRD2 ADGRL4 NIBAN1 SEMA6A ROBO1 FBXO30 SLC1A5 NPR3 CXCL6 DUSP11 COG7 CCND2 QKI PTPRZ1 CTSC PCBP2 ZNF503 NFE2L2 SEC24D RAN GMPS POLE4 SPHK1 CDC25C S100A12 IL4 CYB561A3 CRKL RBM26 CLCA4 MMP28 CCDC8 FEZ1 RAD50 ANKRD10 CPNE8 ZHX2 ZNF346 SLC38A1 PIGW TRIB3 ACTG2 FADS1 COL27A1 GLA PRMT6 SCN1B TFAP2B EXOC6B CAVIN2 C9orf78 CAPNS2 TIMP3 COL3A1 THY1 ABL2 H1-2 MAOB FGF1 SERP2 HTR7 KBTBD6 NUDT11 TPM2 FLOT2 SERPINH1 S100A2 MCOLN3 NELFCD NR0B1 DSG3 CLDN11 CHRM3 ZNRF2 RO60 PCDH17 WAC PSIP1 CD248 CTHRC1 TNNI2 METTL4 IRF6 PDZRN3 IMPA2 NEK2 NEFL TACC2 ADAMTS1 ZNF598 MVK CD1D TRIM25 DEPTOR ASS1 MCM5 SERPING1 CDC25B SDC2 TBCC ACER3 COL9A3 ESM1 NASP CDH13 BICD2 NQO2 FOXL1 ACSS2 GPC4 SEMA5A MTHFD2 LAT RAB39B PARD3 DENND2B SPINK5 IDH3B FBN2 TSHZ2 MMP16 GSTA4 ATP2B1 HGFAC SCD STC2 ADGRF5 DUSP2 S100A9 LRIG3 ATP1B3 NPHP3 S100A14 MRC2 MED27 PPFIBP2 VSNL1 TRAF5 ADAMTS5 H4C8 PLA2G4A PTHLH RAB36 RASSF6 ID4 GALNT3 WDR4 MAML1 PAK3 SESN2 DDIT4 ZBTB5 SPRED2 LAMB3 S100A7 RPRM MMP10 SACK1D F2R SLC35E4 SCG5 LPAR6 USP31 OGA HTRA1 NEDD4L PTPN13 UST AASDHPPT PPARGC1A MUC5B ARMCX1 UGT8 ADARB1 CAV1 GEMIN4 UCHL1 RAB29 KIF11 BUB3 FAM135A EXTL2 KCTD15 C21orf91 TSC22D1 NHS ERCC5 COL5A2 AGR2 DPH1 DZANK1 NMU FZD3 RAE1 CDC7 GNG11 COL6A1 SLC38A2 GLI3 STARD7 TP53INP1 ITPR1 HOXC13 MRM3 ANKRD17 ETS2 KRTAP3-2 NDN MCM7 CYP1B1 GJB6 RAB38 DIO2 GPX2 SMC2 MAF ADAMTS15 TMEM47 MCM10 HBEGF MAGEH1 UBE2C SAP30 COL8A2 NR1D2 POLE2 PRKRIP1 PPM1E CREB5 COL11A1 ACER2 BIVM RAD52 NNMT ABCB6 PPP1R14A DHX57 BEX2 SLC20A1 COL4A6 SLC35D1 DUSP6 ITGB3BP MAGEF1 HMGB2 AKR1C3 CYP2R1 DST SSBP2 PRC1 SH3PXD2A SNCA SLC7A5 ABCC1 TP63 WDFY2 SYNPO2 GLE1 GK EGFR PGF STOM NDC80 PTGFRN MCAM OTUD1 NCALD CTSD HR ORC1 FDPS H4C3 GPT2 MITF MYLK CDC6 MGP DKK3 SLC1A4 E2F2 NDE1 MYO5A MME PPM1D PPFIBP1 USP28 CDK13 SSRP1 ZNF385A CTSB DDX39A CTNNAL1 CD180 GPM6B EID2 SBSN MIS18BP1 SESN3 GOT1 RTTN CLEC11A SOSTDC1 NFIB ZNF605 SFRP2 CIRBP FOXN3 RBBP6 TENM2 CDCA5 PAXIP1 ANKRD11 CDCA7
